Source: Rummagene, which extracts columns of genes from supplementary tables. Genes are given as human symbols even where the study used another organism, and not in the table's order.

Genes (5): LIN28B, SALL4, SLCO1B3, SYT1, XCL1
Column: NIHMS1521558-supplement-6.xlsx-Sheet1-Unnamed_7
Caption: lung cancer cell lines29 and detected 5 of the 10 most prevalent onco-exaptation candidates (**Supplementary Table 5**)

Genes (106): ADGRF1, AFDN, AFF3, AHI1, AKAP13, AKAP9, ALDH1A1, ALK, ARID3A, BAALC, BANP, BCL2, BCL2A1, BCL2L1, BIRC3, BRD4, CAMK1D, CBFB, CD24, CDC25A, CDK14, CDKN3, CDON, CENPW, CEP43, CKS1B, CNR2, COPS3, CT45A1, CTNND2, CUL4A, CYP24A1, DPPA2, E2F3, ECT2, EPS8, EZH2, FABP7, FGF3, FGR, FOXP1, GALNT10, GNAQ, GPM6B, GRM1, HMGA2, ID1, IGF1R, IGF2BP1, IKBKE, IL33, IRF2, KLF5, KLF8, LIN28B, LMO3, MAGEA11, MAS1, MCF2L, MCTS1, MDM2, MMS22L, MRAS, MRE11, MTOR, MYCN, NCOA3, NEDD4, PAK1, PBK, PDGFRB, PDZK1IP1, PIK3CA, PIWIL1, PPARG, PRDM15, PRKCE, PRMT5, PTP4A3, RET, RINT1, ROCK1, RRAS2, RUNX1, S100A7, SALL4, SBSN, SKI, SLCO1B3, SOX4, SS18, SSX1, STRA6, SYT1, TAF1, TBC1D1, TBC1D7, TEC, TKTL1, TYRP1, UBE3C, VAV2, XCL1, XIAP, YY1AP1, ZFAND4
Column: NIHMS1521558-supplement-4.xlsx-Sheet1-Unnamed_7
Caption: tumor-enrichment and expression contribution, we identified 129 high confidence onco-exaptation events across 106 oncogenes (**Supplementary Table 3**)

Genes (8): ALK, CTNND2, ECT2, GRM1, MCF2L, MMS22L, MRE11, RINT1
Column: NIHMS1521558-supplement-5.xlsx-Sheet1-Unnamed_7
Caption: eight oncogenes, we observed various TEs activating an in-frame isoform of the same gene (**Supplementary Table 4**)

Genes (304): ABL2, ADAM28, ADAM9, ADGRF1, AFDN, AFF1, AFF3, AGFG1, AHCYL1, AHI1, AIMP2, AKAP13, AKAP9, AKT2, AKTIP, ALDH1A1, ALK, ARAF, ARHGEF2, ARHGEF5, ARID3A, ASPSCR1, ATF1, AURKA, BAALC, BAIAP2L1, BANP, BARD1, BCKDHB, BCL11A, BCL2, BCL2A1, BCL2L1, BCL2L12, BCL3, BCR, BIRC2, BIRC3, BIRC5, BMP7, BRAF, BRD4, CABIN1, CAMK1D, CARD11, CBFB, CBLB, CBLL1, CBX7, CD24, CDC25A, CDH1, CDK1, CDK14, CDKN3, CDON, CENPW, CEP43, CFLAR, CHIC1, CHL1, CIP2A, CKS1B, CNR2, COPS3, CREB1, CRK, CRLF2, CROT, CRYAB, CSF1R, CSF3R, CSNK2A1, CT45A1, CTBP2, CTNNB1, CTNND2, CTTN, CUL4A, CUX1, CYP24A1, DCUN1D1, DDB2, DDX6, DPPA2, E2F3, E2F5, ECT2, EIF4E, ELF4, ELK3, ELL, EML4, EMSY, ENTPD5, EPCAM, EPHA2, EPS8, ERBB4, ERGIC1, ESPL1, ETV6, EVI5, EZH2, FABP7, FDPS, FGF3, FGFR2, FGFR4, FGR, FOXO1, FOXP1, FYN, GAB2, GALNT10, GLI2, GLI3, GNA12, GNA13, GNAQ, GOPC, GPAT4, GPM6A, GPM6B, GPR132, GRM1, HMGA2, HMGN5, ID1, IGF1R, IGF2BP1, IKBKE, IL33, INTS3, INTS4, IRF2, IRF5, IST1, JAK2, JUP, KDM2A, KDM4C, KIF14, KIT, KLF5, KLF8, LAPTM4B, LEF1, LETMD1, LIN28B, LMO1, LMO3, MACC1, MAGEA11, MALT1, MAML2, MAP3K8, MAS1, MCC, MCF2L, MCTS1, MDM2, MDM4, MECOM, MERTK, MET, MFHAS1, MIEN1, MITF, MLLT1, MMS22L, MN1, MPST, MRAS, MRE11, MRTFB, MST1R, MTOR, MUC4, MYCN, NCOA3, NCOA4, NEDD4, NFIB, NINL, NOTCH4, NSD1, NSD3, NTRK3, NUP98, OLR1, PADI2, PAK1, PAX2, PAX8, PBK, PDGFRB, PDZK1IP1, PIGU, PIK3CA, PIR, PIWIL1, PLAC8, PLAGL2, PML, PPARG, PPP1R13L, PRDM10, PRDM15, PRDM16, PRDM6, PRDM9, PRKCA, PRKCE, PRKCI, PRMT5, PTK2B, PTK7, PTP4A1, PTP4A2, PTP4A3, RAF1, RALGDS, RAP1A, RARA, RASSF1, REL, RERE, RET, RFC3, RGL4, RGR, RINT1, ROCK1, ROS1, RRAS2, RSF1, RUNX1, RUNX1T1, S100A4, S100A7, SALL4, SART3, SBSN, SEPTIN9, SERTAD1, SETDB1, SIRT1, SKI, SKIL, SLCO1B3, SMO, SMURF1, SOX4, SPI1, SQSTM1, SRC, SS18, SSX1, STIL, STRA6, STYK1, SUZ12, SWAP70, SYK, SYT1, TAF1, TALDO1, TBC1D1, TBC1D15, TBC1D7, TBX3, TEC, TFCP2, TGM3, TKTL1, TMPRSS2, TNFRSF1B, TP63, TPR, TRAF6, TREH, TRIO, TSPAN1, TYMS, TYRP1, UBE3C, UHRF1, USP4, VAV2, VAV3, WAPL, WNT3, WNT5A, WT1, WWTR1, XCL1, XIAP, YY1AP1, ZBTB16, ZBTB7A, ZFAND4, ZMYM2, ZNF217
Column: NIHMS1521558-supplement-3.xlsx-Sheet1-Unnamed_7
Caption: which identified 625 TE-oncogene chimeric transcripts; this list includes five previously published onco-exaptation examples (**Supplementary Table 2**)

Genes (697): ABL1, ABL2, ACOD1, ACTN4, ADAM28, ADAM9, ADGRF1, AFDN, AFF1, AFF3, AGAP2, AGFG1, AGRN, AHCYL1, AHI1, AIMP2, AKAP13, AKAP9, AKIRIN2, AKT1, AKT2, AKTIP, ALDH1A1, ALK, ANP32D, AQP1, AR, ARAF, ARHGEF1, ARHGEF2, ARHGEF5, ARID3A, ASCL1, ASPSCR1, ATF1, ATF3, AURKA, AXL, BAALC, BAIAP2L1, BANP, BARD1, BAX, BCKDHB, BCL11A, BCL11B, BCL2, BCL2A1, BCL2L1, BCL2L12, BCL3, BCL6, BCL9, BCL9L, BCR, BIRC2, BIRC3, BIRC5, BLK, BMI1, BMP7, BOC, BRAF, BRD4, BRF2, CABIN1, CAMK1D, CAPG, CARD11, CAV1, CBFB, CBL, CBLB, CBLL1, CBX7, CBX8, CCDC28A, CCDC6, CCN2, CCN4, CCNB1, CCNB2, CCND1, CCNE1, CCNL1, CD24, CDC25A, CDC25C, CDC5L, CDC6, CDH1, CDH17, CDK1, CDK14, CDK4, CDK5R2, CDK6, CDK8, CDKN1A, CDKN1B, CDKN3, CDON, CDX2, CEACAM6, CENPW, CEP43, CFLAR, CHD1L, CHIC1, CHL1, CIP2A, CKS1B, CMC4, CNR2, CNTN2, COPS3, COPS5, CREB1, CRK, CRKL, CRLF2, CROT, CRTC1, CRYAB, CSF1, CSF1R, CSF3, CSF3R, CSNK2A1, CSNK2A2, CT45A1, CTBP2, CTNNB1, CTNND2, CTSZ, CTTN, CUL4A, CUL7, CUX1, CXCL1, CXCL2, CXCL3, CXCR4, CYGB, CYP24A1, DAXX, DCD, DCUN1D1, DDB2, DDHD2, DDIT3, DDX6, DEK, DIS3, DLX5, DNPH1, DPPA2, DPPA4, DSG3, DUSP12, DUSP26, E2F1, E2F3, E2F5, ECHS1, ECT2, EEF1A1, EEF1A2, EEF1D, EGFR, EIF3E, EIF3I, EIF4E, EIF5A2, ELAVL1, ELF4, ELK1, ELK3, ELL, EML4, EMSY, EN2, ENTPD5, ENTREP3, EPCAM, EPHA2, EPS8, ERAS, ERBB2, ERBB3, ERBB4, ERG, ERGIC1, ERVW-1, ESPL1, ETS1, ETS2, ETV1, ETV3, ETV4, ETV6, EVI2A, EVI5, EWSR1, EZH2, FABP7, FASN, FDPS, FES, FEV, FEZF1, FGF10, FGF3, FGF4, FGF5, FGF6, FGF8, FGFR1, FGFR2, FGFR3, FGFR4, FGR, FHL2, FIP1L1, FLI1, FLT3, FNDC3B, FOS, FOSL1, FOXA1, FOXG1, FOXM1, FOXO1, FOXP1, FOXQ1, FRAT1, FUBP1, FUS, FYN, FZD2, GAB2, GALNT10, GALR2, GATA1, GATA6, GFI1, GFI1B, GLI1, GLI2, GLI3, GLO1, GMNN, GNA12, GNA13, GNAI2, GNAQ, GNAS, GOLPH3, GOPC, GPAT4, GPM6A, GPM6B, GPR132, GREM1, GRK3, GRM1, GSK3A, HAS1, HAX1, HDAC1, HDGFL2, HES6, HHEX, HLF, HMGA1, HMGA2, HMGN5, HNRNPA1, HOXA1, HOXA9, HOXD13, HOXD9, HRAS, HSPA1A, HSPA4, HSPA5, HSPB1, ID1, ID2, IDH1, IFNG, IGF1R, IGF2, IGF2BP1, IKBKE, IKZF1, IL33, IL7R, ILK, INPPL1, INTS1, INTS2, INTS3, INTS4, INTS5, INTS7, INTS8, IRF2, IRF4, IRF5, IRS2, IST1, ITGA3, ITK, JAK1, JAK2, JUN, JUNB, JUND, JUP, KAT6A, KDM2A, KDM4C, KDM5B, KIF14, KIT, KLF2, KLF4, KLF5, KLF6, KLF8, KMT2A, KRAS, KSR2, LAMTOR5, LAPTM4B, LCK, LCN2, LDHB, LEF1, LETMD1, LHX1, LIN28A, LIN28B, LMO1, LMO2, LMO3, LMO4, LMX1B, LSM1, MACC1, MACROD1, MAF, MAFA, MAFB, MAGEA11, MALT1, MAML2, MAP3K7, MAP3K8, MAPRE1, MAS1, MBD1, MCC, MCF2, MCF2L, MCL1, MCTS1, MDM2, MDM4, MECOM, MEF2C, MEFV, MEIS1, MERTK, MET, MFHAS1, MFNG, MIEN1, MITF, MLANA, MLLT1, MLLT11, MLLT3, MMP12, MMS22L, MN1, MNAT1, MOS, MPL, MPST, MRAS, MRE11, MRTFB, MSI1, MST1R, MTCP1, MTDH, MTOR, MUC1, MUC4, MYB, MYC, MYCL, MYCN, MYD88, NAAA, NANOG, NBPF12, NCOA3, NCOA4, NECTIN4, NEDD4, NEDD9, NET1, NFIB, NFKB2, NINL, NKX2-1, NME1, NOTCH1, NOTCH4, NPM1, NRAS, NSD1, NSD2, NSD3, NTRK1, NTRK3, NUAK2, NUP214, NUP98, NUTM1, OLR1, OTX2, PA2G4, PADI2, PAK1, PAK5, PARK7, PARM1, PATZ1, PAX2, PAX3, PAX4, PAX8, PBK, PBX1, PBX2, PCLAF, PDGFA, PDGFB, PDGFRA, PDGFRB, PDZK1IP1, PELP1, PIGU, PIK3CA, PIK3R1, PIM1, PIM2, PIM3, PIR, PITX2, PIWIL1, PLAC8, PLAG1, PLAGL2, PLK1, PLXNB1, PML, PPARG, PPM1D, PPP1R10, PPP1R13L, PPP1R14A, PPP2R1A, PRAME, PRDM10, PRDM12, PRDM13, PRDM14, PRDM15, PRDM16, PRDM6, PRDM8, PRDM9, PRKCA, PRKCE, PRKCI, PRMT5, PSIP1, PSMD10, PTCH1, PTCH2, PTK2B, PTK7, PTMA, PTP4A1, PTP4A2, PTP4A3, PTPN11, PTTG1, PTTG1IP, PTTG2, RAB11A, RAB18, RAB22A, RAB23, RAB8A, RAC1, RAF1, RALGDS, RAP1A, RARA, RASSF1, RBM14, RBM15, RBM3, RBMY1A1, REL, RERE, RET, RFC3, RGL4, RGR, RHO, RHOA, RHOC, RING1, RINT1, RIOX2, RIT1, RNF43, ROCK1, ROS1, RPL23, RRAS, RRAS2, RSF1, RUMY1, RUNX1, RUNX1T1, RUNX3, S100A4, S100A7, S100A8, SACK1D, SAG, SALL4, SART3, SATB1, SBSN, SEA, SEC62, SEPTIN9, SERTAD1, SERTAD2, SERTAD3, SET, SETBP1, SETDB1, SFPQ, SGK1, SIRT1, SIRT6, SIX1, SKI, SKIL, SKP2, SLC12A5, SLC3A2, SLCO1B3, SMO, SMR3B, SMURF1, SNAI1, SNCG, SOX2, SOX4, SPAG9, SPARC, SPATA4, SPI1, SPRY2, SQSTM1, SRC, SREBF1, SRSF1, SRSF2, SRSF3, SRSF6, SS18, SSX1, SSX2, SSX2B, STAT3, STIL, STMN1, STRA6, STYK1, SUZ12, SWAP70, SYK, SYT1, TAC1, TACSTD2, TAF1, TAF15, TAL1, TAL2, TALDO1, TBC1D1, TBC1D15, TBC1D3, TBC1D3C, TBC1D7, TBX2, TBX3, TCF3, TCL1A, TCL1B, TCP1, TEC, TFCP2, TFE3, TFG, TGFB1, TGM3, THRA, TKTL1, TLE1, TLX1, TMEM140, TMPRSS2, TNFRSF1B, TNS4, TP63, TP73, TPD52, TPR, TRAF6, TREH, TRIB1, TRIB2, TRIM28, TRIM32, TRIM8, TRIO, TRIP6, TSPAN1, TSPY1, TWIST1, TXN, TYMS, TYRP1, UBE2C, UBE3C, UCHL1, UHRF1, URI1, USP22, USP4, USP6, VAV1, VAV2, VAV3, VIM, WAPL, WNT1, WNT10A, WNT10B, WNT2, WNT3, WNT5A, WT1, WWTR1, XCL1, XIAP, YAP1, YBX1, YEATS4, YES1, YWHAG, YWHAQ, YWHAZ, YY1, YY1AP1, ZBTB16, ZBTB7A, ZFAND4, ZIC2, ZMYM2, ZNF217, ZNF268, ZNF703, ZNHIT6
Column: NIHMS1521558-supplement-2.xlsx-Sheet1-Supplementary_Table_1_Compiled_Oncogene_and_Onco-exaptation_List
Caption: comprehensive list of 702 oncogenes was generated from previously annotated onco-exaptation examples4,15 and ONGene19 (**Supplementary Table 1**)

Paper: PMC6443099
